Gene lists read by software from the paper's tables and supplementary files (Rummagene). Names were converted to human gene symbols, whatever the organism studied; row order is not kept.

Genes (244): ACOT11 ACP5 ACVRL1 ADAMTS14 ALDH2 ALOX15B AMZ1 ANKRD22 ANOS1 AP1S2 APOL1 APOL3 APOL4 APOL6 AREG ARHGAP10 ARHGAP18 ARHGEF10L ARL4A ARMH1 ASAP2 B3GALNT1 BATF2 BHLHE41 C1orf54 C2 CASS4 CCDC170 CCL1 CCL13 CCL18 CCL19 CCL2 CCL22 CCL24 CCL5 CCL7 CCL8 CCR5 CD1B CD1E CD226 CD276 CD36 CD4 CD40 CD74 CDKL1 CDS1 CEACAM3 CFB CH25H CIITA CLEC10A CLEC12A CLEC4A CLEC5A CLEC6A CLU COLEC12 CREB5 CSF1 CTSC CTTN CXCL10 CXCL9 CYB5A CYP2S1 DAGLA DCSTAMP DHRS4L2 DNAJC5B DZIP1L EGR2 EMILIN1 EPSTI1 ESPL1 ESR1 ETV7 FAIM2 FBP1 FCGR1A FCGR2B FCN1 FCRLB FFAR2 FGL2 FLT1 FPR3 FSCN1 FUOM GADD45G GBP1 GBP2 GBP3 GBP4 GBP5 GLIPR2 GP1BA GPAT3 GPC4 GPNMB GPR141 GRIN3A GSN HAAO HAPLN3 HCAR2 HCST HK3 HLA-DMA HLA-DMB HLA-DPA1 HLA-DPB1 HLA-DQA1 HLA-DQA2 HLA-DQB1 HLA-DQB2 HLA-DRA HLA-DRB1 HLA-DRB5 HSD11B1 HSD3B7 HSPB1 IFI6 IFIT2 IFIT3 IFNG IGFBP2 IGFLR1 IGSF6 IL12B IL17RC IL18BP IL2RG IL31RA INHBA IRF1 ITGAM JAG1 JAML JUN KCNMB1 KMO LAP3 LGALS2 LGALS9 LILRB4 LIMA1 LOC102724560 LY86 MATK ME1 MGAM MITF MLPH MMP10 MMP12 MMP7 MMP9 MNDA MOB3B MRC1 MRC2 MREG MROH7 MT1H MYOF NCF1 NDP NEURL3 NFE2L3 OAS1 OCSTAMP OLIG2 OLR1 P2RX7 PARM1 PARP9 PDGFB PDSS1 PHGDH PHLDA3 PLAAT4 PLBD1 PLEKHA7 PROCR PSAT1 PSMB9 PSME2 PSTPIP2 RAP1GAP RASAL1 RASGEF1B RGCC RNASE6 RTN1 RTP4 SCG5 SCIMP SDSL SERPINE1 SERPING1 SGK1 SIGLEC1 SLC1A3 SLC6A12 SLC9A7 SLCO2B1 SMAD6 SNX10 SPN SPP1 ST3GAL5 STAC STAT1 STEAP4 SYNPO2 TAGAP TAP1 TFAP2A TGFBI TIFAB TMEM140 TMEM176A TMEM176B TMEM236 TMEM273 TMSB10 TNC TNFRSF4 TNFSF10 TNFSF13B TNFSF15 TNIK TNS3 TRIB3 TXLNB UBD UBE2L6 VAMP5 VILL VSIG4 XCL1
Column: mbio.00138-25-s0004.docx-0-Gene_Ensemble_ID

Genes (234): ACOT11 ACP5 ACVRL1 ADAMTS14 ALDH2 ALOX15B AMZ1 ANKRD22 ANOS1 AP1S2 APOL1 APOL3 APOL4 APOL6 AREG ARHGAP10 ARHGAP18 ARHGEF10L ARL4A ARMH1 ASAP2 B3GALNT1 BATF2 BHLHE41 C1orf54 C2 CASS4 CCDC170 CCL1 CCL13 CCL18 CCL19 CCL2 CCL22 CCL24 CCL5 CCL7 CCL8 CCR5 CD1B CD1E CD226 CD276 CD36 CD4 CD40 CD74 CDKL1 CDS1 CEACAM3 CFB CH25H CIITA CLEC10A CLEC12A CLEC4A CLEC5A CLEC6A CLU COLEC12 CREB5 CSF1 CTSC CTTN CXCL10 CXCL9 CYB5A CYP2S1 DAGLA DCSTAMP DHRS4L2 DNAJC5B DZIP1L EGR2 EMILIN1 EPSTI1 ESPL1 ESR1 ETV7 FAIM2 FBP1 FCGR1A FCGR2B FCGR2C FCN1 FCRLB FFAR2 FGL2 FLT1 FPR3 FSCN1 FUOM GADD45G GBP1 GBP2 GBP3 GBP4 GBP5 GLIPR2 GP1BA GPAT3 GPC4 GPNMB GPR141 GRIN3A GSN HAAO HAPLN3 HCAR2 HCST HK3 HSD11B1 HSD3B7 HSPB1 IFI6 IFIT2 IFIT3 IFNG IGFBP2 IGFLR1 IGSF6 IL12B IL17RC IL18BP IL2RG IL31RA INHBA IRF1 ITGAM JAG1 JAML JUN KCNMB1 KMO LAP3 LGALS2 LGALS9 LILRB4 LIMA1 LOC102724560 LY86 MATK ME1 MGAM MITF MLPH MMP10 MMP12 MMP7 MMP9 MNDA MOB3B MRC1 MRC2 MREG MROH7 MT1H MYOF NCF1 NDP NEURL3 NFE2L3 OAS1 OCSTAMP OLIG2 OLR1 P2RX7 PARM1 PARP9 PDGFB PDSS1 PHGDH PHLDA3 PLAAT4 PLBD1 PLEKHA7 PROCR PSAT1 PSMB9 PSME2 PSTPIP2 RAP1GAP RASAL1 RASGEF1B RGCC RNASE6 RTN1 RTP4 SCG5 SCIMP SDSL SERPINE1 SERPING1 SGK1 SIGLEC1 SLC1A3 SLC6A12 SLC9A7 SLCO2B1 SMAD6 SNX10 SPN SPP1 ST3GAL5 STAC STAT1 STEAP4 SYNPO2 TAGAP TAP1 TFAP2A TGFBI TIFAB TMEM140 TMEM176A TMEM176B TMEM236 TMEM273 TMSB10 TNC TNFRSF4 TNFSF10 TNFSF13B TNFSF15 TNIK TNS3 TRIB3 TXLNB UBD UBE2L6 VAMP5 VILL VSIG4 XCL1
Column: mbio.00138-25-s0004.docx-0-Gene_name

Genes (76): ABHD17C ACKR3 ADGRG3 ADRB2 ALPK2 ARRDC3 ATOH8 BMP6 CD93 CEMIP CFAP69 CLGN CRLF2 CSF3 CSNK1E CXCL6 DIRAS1 DLL1 DNER DUSP4 DYSF EHF ENOSF1 EREG FBXO2 FGF2 FGFRL1 GFPT2 GJA3 GJB2 GLIS3 HAS1 IL10 IL18R1 IL1R1 IL24 INSM1 KANK2 KL LGMN LIF LIPN LPCAT1 MET OSMR PAPLN PAPSS2 PDE4D PFKFB3 RASEF RFX8 RGL4 ROS1 RUNX3 SEMA3F SEMA4C SEMA6C SERPINB2 SLC16A10 SLC16A7 SLC22A1 SLC25A37 SLC39A14 SLC44A2 STEAP1 STRIP2 TFPI THBD THBS1 TIMP3 TM4SF1 TMEM44 TNFRSF21 TUBA8 VEGFA ZNF395
Column: mbio.00138-25-s0004.docx-1-Gene_Ensemble_ID; mbio.00138-25-s0004.docx-1-Gene_name

Genes (35): CCL7 CCL8 CCR5 CD36 CD74 CD93 CSF1 CXCL10 DLL1 DUSP4 EGR2 FBP1 FCGR2B FCN1 FPR3 GBP1 GBP5 IL1R1 IL24 MRC1 NCF1 PFKFB3 RASAL1 RUNX3 SERPINB2 SIGLEC1 SLC1A3 SLC39A14 SLCO2B1 SPP1 STAT1 STEAP4 TNIK VEGFA VSIG4
Column: mbio.00138-25-s0005.docx-0-Gene_symbol

Genes (13): CD74 CSF1 EGR2 FCGR1A FCGR2B FCN1 GBP1 HLA-DRA JUN MRC1 PSMB9 SERPINB2 VSIG4
Column: mbio.00138-25-s0006.docx-0-Gene_symbol

Paper: PMC11980580
